Paper: PMC12662788
Gene lists read by software from the paper's tables and supplementary files (Rummagene). Names were converted to human gene symbols, whatever the organism studied; row order is not kept.

Column: CAM4-14-e71371-s001.docx-2-Supplementary_table_3_Primers_for_qRT-PCR_analysis_of_TNF-related_genes
Genes (11): TNFAIP3, TNFRSF12A, TNFRSF25, TNFRSF9, TNFSF10, TNFSF14, TNFSF15, TNFSF9, TRAF1, TRAF2, TRAF3

Column: CAM4-14-e71371-s001.docx-3-Supplementary_table_4_Primers_for_qRT-PCR_analysis_of_interferon-regulated_genes
Genes (31): AIM2, B2M, GBP1, IFI16, IFI27, IFI35, IFI44L, IFI6, IFIH1, IFIT1, IFIT2, IFIT3, IFITM1, IFNL2, IRF1, IRF5, IRF6, IRF7, IRF9, IRS1, ISG20, PSMA2, PSMA3, PSMB10, PSMB2, PSMB5, PSMB6, PSMB8, PSMC6, PSMD1, SOCS2

Column: CAM4-14-e71371-s001.docx-4-Supplementary_table_5_Primers_for_qRT-PCR_analysis_of_interleukin-related_genes
Genes (24): CCL5, CXCL10, CXCL2, CXCL8, GALT, IL10RB, IL11, IL11RA, IL12A, IL15, IL17D, IL1A, IL1B, IL20RB, IL22RA1, IL32, IL33, IL33R, IL36B, IL6, IL6R, IL7, IL7R, NFKB2

Column: CAM4-14-e71371-s001.docx-5-Supplementary_table_6_Primers_for_qRT-PCR_analysis_of_MHC_class_I_genes
Genes (7): HLA-A, HLA-B, HLA-C, HLA-E, HLA-F, HLA-G, TAP1
